Paper: PMC5277508
Source: Rummagene, which extracts columns of genes from supplementary tables. Genes are given as human symbols even where the study used another organism, and not in the table's order.

Column: zjm391.nxml--Protein_Marker
Caption: the 16 proteins with the most significant differential expression (P <10−4) are listed in **Table 2**  Top markers, ranked by statistical significance, in stimulated QFT-GIT supernatants of LTBI versus HCIL-2MCP-2IP-10IFN-γLIGHTMIGGranzyme BPCD10IL-1 sRIIL-22C3bIL-17Holo-TC IiC3bC3dCHRD
Genes (9): CXCL9, IL2, C3, CXCL10, IL22, IL17A, CHRD, TNFSF14, CCL8
